Paper: PMC6415956 (part 1 of 5)
Source: Rummagene, which extracts columns of genes from supplementary tables. Genes are given as human symbols even where the study used another organism, and not in the table's order.

Column: aau7887_Table_S1.xlsx-Table_S1_1_KOD0_higherThan_WTD0-ID
Caption: Table S1.1
Genes (1209): SYNJ2, WNT11, CDADC1, NCOA5, NBPF20, ZYX, RNF43, CXXC4, U2AF2, MRPL24, KCNA2, CD44, CREBL2, JOSD2, TRPV6, LEFTY2, ZNF808, HIVEP3, COL3A1, TMEM182, USP5, EPAS1, CORO1C, THNSL1, PRTG, KIFAP3, TNFRSF11B, MAP2K3, RMC1, FAM174B, TNC, MARS2, UNC5CL, RIMBP2, SELL, RIN3, MAK16, NOP2, ZSWIM6, MACROH2A1, IDH3A, KCNG1, CCL22, TES, S100A2, COL5A3, FGF8, PAAF1, ZAP70, RHOC, TMC6, CDX2, TYSND1, GRM4, CARD9, BDKRB2, LYST, PACRGL, AMOTL2, AZIN2, SNCG, BMP4, FGF10, RRAGB, ILDR2, EFNB1, CAMK2D, ARHGDIA, DACT1, STOX2, ZNF484, CAP2, CLCF1, STARD8, CCDC167, NANS, GMPR, ABCB10, ZNF436, ANKMY1, PFDN2, FOXC2, ETV5, FZD10, NOS1AP, DCLRE1A, LENG1, ITPRID1, PKIG, IMPA1, CKMT2, DIMT1, SIPA1L2, ANKRD46, SPP1, RAD51C, HMX1, GBX2, FAAH2, ZNF600, CSMD3, SAYSD1, EGFR, KHDRBS3, NBPF9, ACOT7, TGFB1, CDA, TOX2, CDH2, CDK6, ARHGEF16, ZNG1E, DUSP26, ATP7A, TEAD4, SALL1, DLX1, GLTP, TBL1XR1, PRB4, DDN, NKRF, ACSL4, COX14, RHBDF1, CCL2, AJAP1, PREX1, RAD51D, THAP3, RGMB, LRRC4C, ALX1, AMH, GADD45B, HOXA3, GPER1, NHLH2, SLC40A1, GATA3, IHH, CDC42EP3, FAM204A, BMP2, LYAR, PCDHGC4, RRP9, OAF, SLC12A4, FBXL14, CNTNAP2, NRGN, ODF2, RGS19, H2BC18, CAV2, ACADSB, CD101, CEP55, KCTD20, PPP1R9B, KDM4D, SCRN1, ROR2, GAD1, FGF13, MON1A, CCDC124, THNSL2, NTMT1, CCNP, ITGAX, MRPL1, GCLM, MAGEB17, GEMIN2, RHOU, AKNA, AFF3, DSP, SLC30A4, DCLK1, ADIPOR2, SUSD3, TMEM109, PARP11, BORA, OAZ3, GLIPR1L1, REST, CALCR, KAZALD1, CHMP7, BORCS5, IFITM1, NR5A2, RXYLT1, LZIC, RIPOR1, LEF1, FAM114A2, APOA1, EFEMP2, PANK4, NPL, APOA2, PHLDB2, C5AR1, ZNF800, TNS2, ZNF473, KIFC3, BCL7C, MATCAP2, KLF5, KICS2, ZYG11A, UBASH3B, RAPGEF3, DAB1, MPP1, PHLDA1, EOMES, EPHB3, SPRY2, SIAE, HLCS, RAB7B, ISLR2, OTOF, USP40, CD99L2, VAMP5, ARHGAP10, CPXM1, PCDHAC1, NSUN2, FAM110B, ALG10B, CD53, IL6R, AOPEP, CALHM3, LGALS1, LGR5, RHOBTB3, BHLHE40, DUSP4, COMMD8, IFIT2, ALPK2, MRPL2, ATF5, PIGBOS1, SLIT2, DES, BOLL, CRABP2, SLC25A14, PPT2, SLC9B1, CPTP, CA2, WNT5B, DNAJC11, ANKDD1B, CDK11B, ARHGAP6, MAP3K1, IFT46, RAC2, ERC1, NCAPD2, PIR, MATN3, RYR3, ACHE, RPRM, SMARCAL1, UROD, TSPYL5, NPAS3, CCDC90B, LRIG3, DLC1, MTM1, TMC8, KCNA5, PIK3R1, FST, SERPINE2, SLFN13, COLGALT1, PABPC4L, CNTFR, SDHAF2, LRRC10B, ZNG1C, NPY, TFPI, DEF6, IFFO2, UBE2J2, JADE2, ZNF503, EOGT, PPP1R14C, NEK2, ZCWPW1, FIGNL1, TNFRSF8, USP3, PEX14, EVX1, EGR3, MRPS23, GSTA4, ADGRL4, LZTS1, ZDHHC14, PLXND1, ANXA2, PPP1R2, TPK1, NEK11, AIFM2, GJC2, PAPPA, EHD2, HEBP2, MKNK1, ERICH2, TMEM191B, PALS2, CAPN2, TLL2, DHX32, PCDHGC3, SULF2, ITFG2, RUNX1, TOE1, SIL1, NIPA2, WWOX, MAMLD1, TRMT9B, NEDD4, TUBB2B, LGI1, ANLN, SEMA3C, SLC6A13, SERPINH1, GABRB2, MLX, ZDHHC4, CDX1, GRWD1, GSTT2B, PHKG1, CD79B, COPS7A, GARIN1A, MACROH2A2, SLC35F6, SH3RF2, CCDC77, AMER1, ALDH3A2, KPNA1, DYRK3, MYH15, GLRX2, GNB1, GADD45A, SELPLG, MCC, PTH1R, PLAC8L1, PARVA, TTC3, ZNF888, CCR7, CCSAP, DDX31, CCDC86, OLFML3, CSK, SVEP1, VAMP3, ZNF438, ZNF804A, SMYD2, LSM10, TNRC18, CERCAM, ERV3-1, IFT56, ARRB1, NAGK, OXSM, HAS3, ARHGDIB, PARK7, MANF, FADD, VAMP8, TNS1, CLIC1, CMKLR1, MFN2, NME1, DRAXIN, SPATA13, BCS1L, METAP1D, PGM1, PDGFRB, DNAJB5, FNDC3A, PLXNA2, CYP26A1, USP53, NKX1-2, MRPL51, STN1, TBX1, SMOX, CST7, TFPI2, MSX2, STK40, LIX1L, SCARA5, SPRY4, ITGB5, PRTFDC1, CDH11, DHRS7B, TRH, FANK1, RHNO1, IER2, FCSK, RSRC1, NUTM2D, TAS2R13, VGF, ODC1, SP9, C1orf226, BLOC1S3, SLC5A9, STIM1, SLC2A14, NBPF15, NOAZFP, NECAP1, TBC1D24, PXDC1, SSU72, DUSP6, CFAP70, PDGFA, DHFR2, RELT, ABI3, PLVAP, ABCD1, RSPO3, ITK, EFCAB11, IFI16, CHST7, ATAD3B, OMP, PLIN3, ZNF619, USP50, SKAP2, QPCT, CLDN11, LIPT2, LTBR, DIPK2A, COLEC12, SATB2, RABIF, SFN, FGF17, CNKSR3, SRPX2, KDM5A, TBX3, NUF2, TSEN15, ECM2, PTCD2, NIPA1, F3, PDCD5, ESAM, PCDH10, ZNF239, LRP8, SLC43A2, BBS5, CKS1B, HOXB3, PMFBP1, ZEB1, MORC4, PSMC2, FZD2, PPP2R5C, MFAP5, PRR3, RHOBTB2, BMPER, CRHBP, MBNL3, ADAMTS9, TBC1D2, MYL7, CCPG1, IL10RB, PRDM1, NOCT, APOLD1, SP5, TUBB2A, ANGPT2, KRT6A, C5, CXXC5, TIGAR, CLIP1, AP3M2, ANXA1, PSORS1C1, FOXL1, CPPED1, CPT1A, NOL9, COL7A1, AFG2B, DUSP10, S100A11, GJA5, PCDHAC2, GTF2H5, FAM110D, TAS2R31, GSTO1, LONRF3, LGALS7B, SOAT1, NHSL2, SLC7A5, ZEB2, NBPF8, HOXA1, C1orf174, TEDC1, CSMD1, FOXP4, DNAJC15, CST1, RNF187, FLG, SPRY1, HLX, PLAT, ZMAT5, SPATA16, TAS2R5, BGN, PAG1, MT1F, WASHC3, RNF152, SH3TC2, TMEM63A, OSCAR, AVEN, STX8, HRAS, MAB21L4, LSMEM1, TRIB3, LAP3, COL5A1, LDB2, KRT18, TNFRSF10A, RBP5, PPP1R3B, OCIAD2, IL17RD, MFAP3L, RBM20, REEP4, MAGOH, MLLT6, MRTO4, EMP1, GPR3, EMILIN2, HP, LIPT1, IL6ST, HOXB2, PYCR2, NOL6, ME1, RFK, VSIG2, CDK2, FLRT3, MUC16, TAGLN, PSMD9, CLCN6, ECM1, LIM2, KRT16, VMA12, UBIAD1, CLDN15, WARS1, KCNJ3, FERRY3, AP1M1, ZNF273, WNT9A, CUEDC1, ST8SIA4, FJX1, GALE, SUCLA2, DNAJC22, SDSL, SEMA6A, TBC1D23, NANOS1, PIGH, GDF3, YAF2, UTP11, CRTC3, CLIP4, ZNF703, MMP2, RIN2, UBOX5, FLNC, C4orf51, LYPD1, ARSL, RARA, CYP1B1, PITX1, RGS16, ANAPC13, WNK4, TSPAN18, TLE3, SRM, SERTAD4, PHF10, KITLG, BIVM, SKI, ZNF611, EDA2R, S1PR3, SPAG1, NEK10, MTERF3, UEVLD, ABHD12B, MSRB3, DACH1, RABEPK, WNT3, ABCG2, BCL2L14, SCFD2, ITPRIPL2, CCND2, SVIL, ENC1, CCDC102B, ARHGAP29, AGTRAP, PXN, TCF7, IL4R, GDA, RHOB, HMOX1, DIO3, MDFIC, APCDD1, PITX2, ANXA5, HAND1, SMAD7, KRT8, TNFRSF10B, PNPLA4, CFAP45, NDRG1, LRRC47, PCED1B, ZBTB38, GATA6, BARX2, CDC42EP1, EPOP, HHAT, DHRS2, GSC, IL2RB, LDLRAD4, EFNB2, CCDC50, METTL1, PLPBP, WRAP73, ANXA2R, RTL5, GPR135, EPB41L3, ENO1, MEIS1, SPA17, EMP3, CREM, GNL3, FAM53B, CYP26B1, CAV1, NKX2-5, CXCL14, JAK2, FKBP4, BAMBI, DLX2, PTGFRN, PLIN2, HPCAL1, LTB4R2, ATAD3A, LRIT1, MIIP, IGF2, FILIP1L, MSI1, ADI1, CCDC32, PRNP, WNT3A, SULF1, IGDCC3, LHX1, EHHADH, MSL3, PRMT3, GPR55, OR52A1, NPFFR2, GREB1L, IGF2BP2, SLC4A7, ZNF641, HOXB1, POU6F2, PCGF5, SPRED2, CORIN, MSX1, ZNF138, GASK1B, LRRC15, LMNA, DUSP7, ANTXR2, MYOM1, EXOSC10, TMOD3, IFRD1, UHRF1, SFXN1, DAD1, ASB5, GAL, MARCHF11, RNF19A, ZNF37A, FOXQ1, C1orf159, PLLP, EIF2S1, PDE1B, PEA15, CALD1, CLEC11A, CPA4, COLQ, HERC3, CD1D, A2M, HAS2, SERTAD1, EPHA2, VANGL1, YBX3, KLHL30, MIXL1, FOXB1, NOP16, MTRR, FLRT2, ZBTB48, ANO4, SMIM32, GUCA1B, CEACAM19, CX3CL1, TMEM201, MAML3, RAB20, ATOH8, PHB2, NKX3-2, WNT8A, NAA38, DDIT3, BTBD19, CLEC1A, PTMS, RXRG, NUAK1, LAMB1, TTC39B, MLF2, ITM2B, BAHCC1, PMS2, ZNF518B, SDK2, DCBLD1, CXCR4, FAM89A, FOXD2, CCND1, ZNF285, SPATA6, ITGA3, SKA1, ADORA1, TMEM179B, NEK3, GREM1, MTOR, ETV4, GABBR2, ZNF558, ANKRD1, FBN1, TSPAN9, ZRANB3, TCHP, GPRC5A, LGALS12, IGFBP6, HES1, ISLR, TAS1R3, ZNF440, C1QL4, CDKN2A, NPAP1, NR2C2AP, RGL1, ETV3, SLFNL1, CSGALNACT2, FLI1, SMIM43, AMOTL1, AIRIM, FOXA2, FGF18, SLC6A17, BHLHE22, ASB18, ID3, GDPD5, PLAGL1, GPSM3, SHB, DLX3, SOX14, WLS, FOXM1, PAX3, CEP112, IFFO1, CD9, RAB31, NATD1, RBP1, BLK, SFXN4, CYP2E1, PCDH9, CYP2R1, HOXB4, SLITRK2, MYORG, HSPA12A, NTS, IER5L, ZMIZ1, FOXK1, CDX4, TYMS, DUSP5, MT1M, MDFI, NLRP4, HOXC4, HOXD9, ITPRID2, DFFA, LRFN5, CMSS1, ZNF664, TANC1, RAI1, TMEM123, HNF4A, IGFBP7, TAGLN2, EXOSC8, TRPM2, RNASE1, PDLIM7, OSBPL6, TSC22D3, GAS2L1, MERTK, HEY1, SNX16, NRIP1, LEFTY1, EEF1AKMT1, HHLA1, CLTRN, DFFB, KDM8, PSTPIP2, XPA, SLC5A12, SMAD3, CHCHD4, ZCWPW2, ACTR5, SLC47A1, LTB4R, ADGRE5, CDC14B, TMEM229A, DNAJB11, NBPF10, ZNF384, SAMD11, SPTLC3, ARHGAP40, SOCS2, SDF2L1, MPHOSPH9, RER1, TNNC1, FRA10AC1, ERI2, TBXT, M6PR, NUDT15, PEAR1, SLC39A8, IER3, SLFN12, MNX1, ENPP2, PMEPA1, SLC2A3, LRP4, APLNR, CAPRIN2, SLC7A6, NPC1L1, IL13RA1, PBK, PDGFC, NOC2L, ZNF25, KEL, ULK2, DKK1, TFPT, MAGEB3, ST6GALNAC1, ULBP1, LMNB1, SLITRK5, DNHD1, NAV3, SLC22A3, MUC6, RNF14, ALX4, WNT1, NECAP2, KCNE3, TMEM88, DTWD2, PLK2, LRP10, WNT10B, BTBD10, SOX17, SNX17, ADAMTS1, ASIP, PMP22, EGFLAM, CAPS2, GPC6, ERVW-1, KRT80, UBAP1L, UCN2, MED10, ST3GAL3, FOXS1, MEIS2, CCDC85B, MAFF, EPHA4, RASL12, CCDC92, SCARF1, BLACAT1, TMEM132C, CDKN3, CRYBB1, NGFR, ANP32B, TNFRSF1A, HOXA2, SRARP, AURKAIP1, ALAS1, NODAL, VIM, PTPN6, AHNAK, HOXB8, TNFRSF10D, NME5, ADAMTS15, SLCO2A1, NKD1, ENPEP, CRACR2A, NBPF26, SAMD5, B3GALT6, CYFIP1, AHNAK2, HMGA2, PITPNM2, NANOG, TBCCD1, HTRA2, GATA4, CDCA3, ELK3, CD82, LOC122539214, LPAR6, NKX6-1, SMPD3, TENM4, KLRD1, ITGA5, RAD51B, PERP, CHST2, NR0B1, PCED1A, SDF4, BTG2, CREB3, SEMA7A, HGSNAT, PHLDA2, NMNAT1, FOSL1, TULP3, TENM2, DKK4, SLCO5A1, MYPN, TIMP3, PRDM2, AIMP2, FGF19, MYH3, MDGA2, MFAP4, MT1E, ITGA8, FOXC1, CEP104, MAGOHB, TNFRSF9, ID2, ST8SIA2, ZNF823, TNFRSF1B, FURIN, FOLR1, FYTTD1, ZNF30, DISC1, C2orf76, KIF26B, PDK1, HOXD13, C1QTNF6, LY6K, AZI2, SPATA12, NFU1, TNS4, FKBP9, CER1, TNFAIP2, WNT5A, C12orf60, PPP2R2C, LRRN2, SLFN11, POLD4, C11orf65, MAP7D1, SHC3, DMD, CD163L1, ADAM19, ARID5A, SCD5, ZBTB10, ENDOD1, NETO2, AMIGO2, CPNE8, TMPRSS11E, NRIP2, RNFT1, C5orf63, ZNF83, ITPKB, PLCD4, TTPAL, FSCN1, HSPA1A, MYEOV, RIOK1, MEIS3, SNAI2, ANXA3, BCAR3, FBXO43, FBN2, MRPL20, RAD52, IL1RAPL1, TIAM1, PARP3, CADM1, GNL2, MYOF, CORO2A, PRKD3, LGALS9, SMUG1, SERPINE1, PAQR6, MT2A, PDE3B, FUT8, SH3RF3

Column: aau7887_Table_S1.xlsx-Table_S1_1_KOD0_higherThan_WTD0-Associated_Gene_Name
Caption: Table S1.1
Genes (1205): SLC7A6, PCDH9, ITPKB, TYSND1, ADGRL4, STIM1, FAM114A2, TMEM179B, ODC1, SEMA6A, DDIT3, NEDD4, NOC2L, HOXB8, GLRX2, DDN, MAML3, CCDC50, SLC43A2, MAGEB3, TNNC1, FKBP4, MUC6, AZIN2, PLIN2, RAI1, NLRP4, CYFIP1, EXOSC8, ARHGAP10, ADGRE5, FOXC2, USP3, ARRB1, COL3A1, DCLK1, NTMT1, DACT1, ITGA5, FANK1, BAMBI, RBM20, CKS1B, PHLDA1, EGFR, MYORG, COMMD8, CAV1, TRMT9B, ST8SIA4, NODAL, USP5, HHLA1, TTC39B, RAD51C, ERICH2, TLL2, PCDHGC4, ZDHHC14, ARHGEF16, ZNF37A, HEY1, ACHE, SLITRK5, NDRG1, RGMB, SRM, TNFAIP2, CUEDC1, VAMP5, AKNA, SLFN11, PNPLA4, UEVLD, NAA38, SMOX, MYL7, TNFRSF9, CNKSR3, CD101, ZYX, MRPS23, MTRR, LRIT1, SPATA16, ZNF484, NUTM2D, KEL, NOCT, CYP26B1, ACADSB, CADM1, CCDC86, CDC42EP3, FGF13, VMA12, HOXD13, COL5A1, KRT18, SNAI2, SCFD2, PABPC4L, S100A11, APOA1, PSMC2, RNF43, TAS2R5, HLCS, FLNC, ALG10B, DCBLD1, TNFRSF8, A2M, FOXK1, TSPAN9, SNX16, SUSD3, CCDC90B, MACROH2A2, WWOX, MIXL1, ASB5, TNFRSF11B, EMP3, RAD51B, PEA15, LIX1L, KPNA1, NKX2-5, EHHADH, ULBP1, ATAD3B, NUAK1, ABI3, NETO2, MYOM1, ARHGDIB, PHLDB2, DCLRE1A, NANOS1, ENPEP, LZIC, S100A2, RHBDF1, ALAS1, LRRC47, GSTA4, MAGEB17, CLIP1, GPC6, GABBR2, GPSM3, CXXC5, IL10RB, WNT8A, SIPA1L2, PRDM1, C11orf65, PIK3R1, SFXN4, CX3CL1, SELPLG, OSCAR, FJX1, ADAMTS9, BOLL, HAS2, ALX1, CYP2E1, GSC, MARS2, SPP1, ABCD1, FLRT2, PTMS, PEX14, LRRC4C, SERTAD1, PTGFRN, ITFG2, PMFBP1, SPATA12, BMPER, GATA6, LONRF3, USP40, HP, GADD45B, RARA, IDH3A, AP1M1, HNF4A, SLC12A4, BTG2, TOE1, GASK1B, PDGFC, KCNE3, GABRB2, FAAH2, IGFBP6, ZCWPW1, AHNAK, TMEM109, ALDH3A2, NMNAT1, WNT3A, SLC7A5, TMC6, SCNM1, TAGLN, ULK2, ABHD12B, CLIP4, CNTFR, AIFM2, SYNJ2, ZNF808, PCGF5, SPATA6, H2BC18, NFU1, LIM2, NKX6-1, HES1, ENPP2, SDSL, CD9, UROD, CPA4, CNTNAP2, FAM110D, MAGOHB, ATOH8, PCDH10, LRP4, TNS4, MYH3, IFRD1, MSI1, TULP3, EHD2, C2orf76, CLCF1, AZI2, ZDHHC4, DLC1, CARD9, ANXA5, TNS2, GAS2L1, NOP16, F3, CSMD1, MDFIC, HPCAL1, APOA2, SATB2, SMPD3, ZNF619, SLC2A3, ZNF558, MMP2, ETV3, METAP1D, NEK11, EVX1, TAGLN2, LRIG3, PLLP, XPA, CDX2, BLK, CCR7, ANO4, TEDC1, NRIP2, LSMEM1, SFXN1, C1orf174, SPRY4, DFFB, MFN2, TAS2R31, SH3TC2, CHST2, PLK2, C5, PLXNA2, SALL1, FLI1, CYP1B1, PHB2, AFF3, POU6F2, MAFF, IHH, PDGFRB, EEF1AKMT1, FCSK, ADI1, FADD, WNT9A, NCAPD2, PEAR1, SAMD5, WNT1, SKI, SERPINH1, HHAT, CCSAP, RMC1, PPP1R14C, FYTTD1, HOXA1, SOAT1, RNF187, SMAD3, HRAS, DIMT1, RNF14, SIAE, PRB4, WARS1, IFT56, PMP22, STARD8, NAV3, HEBP2, APLNR, CDC42EP1, ZBTB38, DHX32, KCNA2, ARSL, ASB18, ST6GALNAC1, CDH11, ENO1, TAS1R3, MAP7D1, ISLR2, ITM2B, MRPL1, MYOF, EGR3, GDA, SPRY2, LRRC10B, SRARP, IL6ST, PRMT3, SCRN1, RXRG, BHLHE22, RABEPK, CYP2R1, FAM89A, ID2, FOXC1, YBX3, MDFI, PLCD4, RAD52, COL5A3, RAB20, CD99L2, COLEC12, PTCD2, KIF26B, FOXA2, PLPBP, CCND1, EPHA4, SPATA13, NPAS3, SAYSD1, CAV2, PPP1R2, MAGOH, CCL2, TMEM191B, WASHC3, CCNP, TANC1, ODF2, FGF17, TNC, CXCL14, SPAG1, KIFAP3, CRTC3, CST1, MORC4, DRAXIN, DSP, S1PR3, CALHM3, MAK16, NOL9, NECAP1, SLC25A14, ARHGAP6, HGSNAT, ZCWPW2, SDF4, CCPG1, EPOP, ZSWIM6, AFG2B, SLC40A1, MATCAP2, C1QL4, IL2RB, CCDC92, FAM53B, DHFR2, DKK1, PPT2, ITGA3, CREB3, RXYLT1, MRPL2, NCOR2, AGTRAP, DACH1, CDCA3, ITPRID2, FGF18, CAPRIN2, USP53, ANP32B, ANGPT2, CCL22, TSPYL5, NPAP1, TBXT, CCND2, IER3, TIMP3, PPP1R3B, ZNF438, MRTO4, NBPF15, NHSL2, ADAM19, SERPINE2, TSC22D3, ATP7A, IL13RA1, CDK6, ANXA3, ZNF25, SCARF1, KDM8, CFAP70, OMP, NOL6, AOPEP, KRT8, SUCLA2, PLXND1, ZBTB48, SCARA5, SLCO2A1, FLRT3, RSPO3, ADORA1, PPP2R2C, STK40, CCDC77, GATA3, ARHGDIA, DHRS2, C4orf51, ZNF503, RIN3, ERVW-1, ZNF440, OR52A1, DUSP10, NANS, NBPF10, NPFFR2, DIO3, NIPA1, DAB1, ZNF641, EMP1, SNCG, UBOX5, DNAJC11, NKX3-2, KRT6A, CDK11B, ZEB2, ITGAX, BHLHE40, SMUG1, IFIT2, ITGA8, SAMD11, FST, TBC1D2, DDX31, CER1, BGN, TNFRSF10B, IL17RD, PARK7, TNFRSF10D, TMPRSS11E, SOX14, TNFRSF1B, ANKMY1, SLC35F6, NEK10, CA2, TYMS, ITPRIPL2, HAS3, CCDC167, ITK, HOXD9, TBC1D23, ACOT7, WNT5B, MERTK, DISC1, CD53, DUSP4, GTF2H5, RSRC1, GLTP, OCIAD2, NEK3, RTL5, RELT, KITLG, SKA1, NKX1-2, HOXB3, SH3RF3, EGFLAM, FZD10, PTH1R, FOXL1, GREB1L, MYEOV, IER5L, PDGFA, JOSD2, DLX3, ADAMTS1, NUF2, GJC2, DYRK3, PARP11, KCNA5, ILDR2, PDLIM7, SLITRK2, TFPT, HIVEP3, IL4R, LTB4R2, LRP8, OSBPL6, CST7, HLX, PXN, EFCAB11, RFK, DAD1, DUSP7, EFNB1, MIIP, TMEM182, CRYBB1, UBAP1L, DLX1, NECAP2, IL1RAPL1, SPRED2, ADAMTS15, BDKRB2, SH3RF2, PITX2, PMS2, SULF1, SLFN12, GAD1, ZBTB10, HAND1, FZD2, AIRIM, PYCR2, CORIN, ZNF83, DIPK2A, PCDHAC2, LEF1, DNHD1, OTOF, TNRC18, SOCS2, AMOTL2, FBN2, REEP4, ADIPOR2, GDF3, SLC2A14, BBS5, WNT10B, ZNF138, BORCS5, NBPF20, FIGNL1, ZMIZ1, JAK2, DMD, BCL2L14, CD44, CPT1A, OLFML3, CSK, COL7A1, LPAR6, TLE3, ASIP, NSUN2, CDADC1, MEIS2, NPY, SMARCAL1, PRDM2, LMNB1, SMAD7, ZNF800, PAX3, NR0B1, GPRC5A, KRT16, SLC30A4, REST, FUT8, CKMT2, FBN1, RIPOR1, PACRGL, RNASE1, LGALS1, M6PR, ABCB10, ST3GAL3, SMIM43, LAMB1, CSMD3, PKIG, CORO1C, PLVAP, RBP1, PDK1, SHB, DES, PANK4, FBXO43, TIAM1, GPR135, BTBD19, MAP3K1, TNFRSF1A, LIPT1, TBX1, NRGN, BCS1L, ZNF600, LZTS1, EPHB3, RHNO1, ZNF518B, PHKG1, TNS1, RHOU, RIMBP2, LIPT2, HOXA2, SCD5, SSU72, PTPN6, PLAT, PMEPA1, LDLRAD4, QPCT, CMSS1, NRIP1, GALE, ZNF273, AVEN, LRP10, CLEC11A, ZAP70, SLC22A3, KHDRBS3, CAPS2, THNSL1, RGS16, BIVM, AURKAIP1, CDH2, TCF7, FOXM1, ALPK2, KIFC3, BARX2, ZNF473, METTL1, ST8SIA2, SLC5A9, IFFO2, CLDN11, FSCN1, STOX2, GPR55, IGDCC3, TFPI2, CYP26A1, SMYD2, TTC3, SVEP1, DUSP6, KCNJ3, CDK2, FLG, LY6K, CDC14B, SLC6A13, RIOK1, MSRB3, PSTPIP2, CHST7, CMKLR1, BCL7C, IFITM1, IFI16, CAMK2D, C1orf159, LEFTY1, ETV4, PCED1B, TOX2, RAB31, LTB4R, LMNA, TMEM63A, TENM2, AP3M2, ERV3-1, BLOC1S3, LYPD1, CCDC102B, ENDOD1, CLDN15, PPP2R5C, VAMP3, SLIT2, TBL1XR1, CDX4, FOLR1, NTS, NME1, RAD51D, MEIS1, WNT3, SRPX2, DLX2, DHRS7B, UBE2J2, MAP2K3, GEMIN2, NATD1, CHMP7, CDKN2A, ARHGAP29, B3GALT6, ELK3, FGF19, FILIP1L, SELL, MPHOSPH9, PRKD3, ZNF30, RABIF, CEP104, TES, ROR2, APOLD1, POLD4, GMPR, LRRN2, RIN2, FERRY3, NME5, CREM, SERTAD4, GCLM, TMEM88, PPP1R9B, RRAGB, TUBB2A, BMP2, ZNF703, SLCO5A1, MCC, ETV5, SLC39A8, SNX17, NCOA5, RAB7B, KLF5, FOXB1, ZYG11A, SFN, MRPL24, MON1A, EIF2S1, PIGBOS1, EDA2R, VIM, BCAR3, ABCG2, JADE2, ZMAT5, ME1, LYST, MT1E, NAGK, NBPF26, MLX, RER1, SLC47A1, AMIGO2, ACTR5, HOXB1, ALX4, MDGA2, SLC9B1, NPL, PERP, COX14, DNAJB5, TBCCD1, MFAP3L, KCTD20, KAZALD1, GDPD5, GNL2, TRPM2, SDF2L1, ANTXR2, ATAD3A, ANKRD46, STN1, ZNF611, EXOSC10, CCDC32, SPRY1, SERPINE1, CPPED1, PARP3, ZNF664, MRPL51, GPER1, RNF152, PRNP, CLCN6, MSX1, SHC3, FGF10, TTPAL, RPRM, IER2, IL6R, HERC3, TMEM123, TMOD3, ESAM, KCNG1, SKAP2, ZEB1, FBXL14, RNFT1, PREX1, TAS2R13, ECM2, NOP2, CRACR2A, GNL3, GNB1, CSGALNACT2, NPC1L1, NUDT15, TRH, CLEC1A, VANGL1, GUCA1B, MT1M, GREM1, ARHGAP40, ANKDD1B, GARIN1A, LGALS7B, UNC5CL, AMER1, LAP3, BAHCC1, PITX1, SLFNL1, OAF, CXCR4, VSIG2, TCHP, ARID5A, C5AR1, IFFO1, DFFA, MUC16, ENC1, ZNG1E, GRM4, RNF19A, C5orf63, HMOX1, GRWD1, GADD45A, ZNF285, KDM5A, SLC6A17, CCDC85B, SDK2, CPTP, PDCD5, CFAP45, HOXB2, RGL1, ATF5, MEIS3, TMC8, AMOTL1, RYR3, SPA17, LDB2, THAP3, TNFRSF10A, EOMES, NANOG, ZNF823, TPK1, PIR, NBPF9, AIMP2, APCDD1, MYH15, SOX17, PDE3B, NKRF, SLC35E2B, NOAZFP, MTM1, IGFBP7, THNSL2, LTBR, CLIC1, ECM1, ERC1, KRT80, GPR3, LSM10, CAP2, ANAPC13, PRTFDC1, NKD1, SP5, KICS2, CRHBP, RHOBTB3, MANF, RHOC, IFT46, ANXA2R, ANXA2, FOXD2, PLAC8L1, LGALS9, MTOR, RHOBTB2, SIL1, RHOB, GAL, LGI1, DEF6, PHF10, NIPA2, TFPI, MAB21L4, LGR5, IMPA1, HSPA1A, DTWD2, CHCHD4, NR5A2, OAZ3, EMILIN2, VAMP8, UBIAD1, COLGALT1, FKBP9, CREBL2, MLLT6, TBC1D24, LYAR, PITPNM2, SEMA3C, FURIN, MFAP4, ZNF384, FNDC3A, NR2C2AP, FOXQ1, TGFB1, MKNK1, GSTO1, DKK4, MSX2, LRFN5, SLC5A12, PAQR6, RASL12, COPS7A, SEMA7A, FOXS1, MT1F, TENM4, CEP55, CORO2A, ID3, PSORS1C1, HSPA12A, C12orf60, U2AF2, CD82, HMGA2, CALD1, EMG1, MAMLD1, CEACAM19, SVIL, ZNF436, TBX3, LRRC15, PLIN3, KLRD1, NGFR, NOS1AP, CLTRN, ANLN, MTERF3, PSMD9, MT2A, USP50, MRPL20, TSEN15, TSPAN18, VGF, PARVA, FGF8, WNT5A, GLIPR1L1, BMP4, CPNE8, PRR3, TRPV6, DNAJB11, UHRF1, PFDN2, GBX2, RBP5, CDKN3, PBK, FAM110B, GATA4, ANXA1, LHX1, ITPRID1, HOXA3, C1QTNF6, CALCR, LGALS12, CRABP2, MATN3, SP9, PAPPA, WRAP73, OXSM, PCDHGC3, BTBD10, PXDC1, EPB41L3, STX8, TUBB2B, WLS, MYPN, MNX1, CERCAM, PDE1B, EOGT, CD79B, CD163L1, PIGH, PAAF1, C1orf226, DNAJC15, AHNAK2, LENG1, UCN2, RUNX1, MSL3, FRA10AC1, KDM4D, DUSP26, EPHA2, CD1D, EPAS1, CDX1, ZNF804A, MACROH2A1, TMEM132C, LEFTY2, UBASH3B, TMEM201, ANKRD1, ISLR, DUSP5, ITGB5, CDA, CEP112, AJAP1, PLAGL1, MFAP5, ERI2, RAPGEF3, NHLH2, ZNF239, GJA5, PCED1A, DNAJC22, SDHAF2, UTP11, HMX1, CAPN2, BORA, FAM204A, NEK2, CXXC4, PAG1, TIGAR, HTRA2, PHLDA2, TRIB3, AMH, FOXP4, SPTLC3, EFNB2, WNK4, SULF2, PGM1, HOXC4, MBNL3, COLQ, MPP1, FOSL1, MLF2, GSTT2B, ACSL4, IGF2, SLFN13, HOXB4, YAF2, TEAD4, WNT11, ZRANB3, PRTG, RRP9, RAC2, FAM174B, KLHL30, IGF2BP2, CCDC124, MED10, EFEMP2, TMEM229A, SLC4A7, RGS19, PCDHAC1, CPXM1
